Paper: PMC4033838
Source: Rummagene, which extracts columns of genes from supplementary tables. Genes are given as human symbols even where the study used another organism, and not in the table's order.

Column: DataSheet1.DOCX-2-Gene_Symbol
Caption: controls for serum. We obtained more than eight million reads for each sample (Table **S1**)  Click here for additional data file
Genes (120): HSPA12A, IGF2, ACSL4, NREP, AMOTL2, TLN2, SLC4A4, PELI2, KREMEN1, STAC2, MAP1B, ALDH1A3, DIO2, KLK10, SOX4, ZNF587, CHD9, GLRB, SPRY1, THRB, FZD7, CYRIB, RUNX2, STAT5B, COL5A1, GREM2, SLC22A23, VMP1, NRN1, PKP1, AMIGO2, DIO1, ADRA2A, THBS2, CRACDL, PRKD1, ACSL1, COL12A1, LBH, TCF7L1, OLFM1, UHMK1, OLFML2A, JAM2, CREB3L1, MATN2, EEPD1, CHST9, DLL1, PPL, ZC3H6, FUT8, PLCB1, ZNF281, THBD, KCTD12, GOLM1, DPYSL2, ZNF395, PDGFRA, CREB5, FANCI, CD59, SEMA6A, PTCH1, TGFA, STARD13, NAV1, MID1, ASPN, NTN4, RUNX1, FGFR2, MGLL, PPP2R1B, IGFBP5, MSI2, PTGER3, COQ8A, ITGB2, PLPP3, CTSK, KLF5, LEP, PECAM1, ADH1B, SOX7, SEMA6D, EEF1A1, CAPN6, NFIA, JPT1, CYP24A1, DPYSL3, DCX, SLC7A2, HBEGF, DAZAP2, EGR3, LEF1, TRIM2, NFIB, PSMD12, NOVA1, PTX3, IGF1R, VDR, CRY2, CXCL12, PPARA, SAMD9, H3-3B, CALU, RBPMS, ARID4B, CBX7, VSNL1, MET, SLC25A25, PDE4B
